Paper: PMC7761813
Source: Rummagene, which extracts columns of genes from supplementary tables. Genes are given as human symbols even where the study used another organism, and not in the table's order.

Column: polymers-12-02903.nxml--Formulation_Code
Caption: following such objectives was to optimize the formulation on the basis of experimental demonstrations. **Table 5**  Physicochemical characteristics for evaluation of HGColourG1G2G3G4G5G6
Genes (5): BAG6 C6orf47 CLIC1 GPANK1 PRB3
